Gene lists read by software from the paper's tables and supplementary files (Rummagene). Names were converted to human gene symbols, whatever the organism studied; row order is not kept.

Genes (138): CCL22, TGFB2, CCL26, LGALS3, IL36A, XCL1, CKLF, FCER1G, SELE, IL36RN, SYK, DAPK2, CD99L2, THBS4, RAC2, WDR1, MTHFD1, IL23A, PIK3CB, EDN2, CCL17, PTAFR, UMOD, CCL14, MCOLN2, CCL23, PLA2G1B, CCL11, CD177, ABR, CXCL11, PF4V1, CXCL5, GRN, CXCL13, CCR7, SAA1, IL38, PIK3CG, JAML, IL1R1, SLC7A11, CCL3L1, S100A9, PRTN3, MPL, IL1B, ITGB2, CSF3R, CXCL8, RAC1, GBF1, SELL, CCL19, PPBP, NCKAP1L, HMGB1, CAMK1D, SLIT2, ITGA1, CXCR2, CCL4, CD74, IL36B, PDE4D, CCL25, ITGAL, PRAM1, EDN3, ADAM8, CCL1, PIK3CD, EDN1, CXADR, ITPKB, XCL2, CD44, S100A8, C3AR1, CCL8, RIPOR2, VAV3, BCR, JAM3, C5AR1, CCL15, IL6, DYSF, IL36G, CD300H, CCL3L3, SLAMF8, ITGA9, MERTK, CXCL3, IL1RN, VAV1, C1QBP, C5AR2, CX3CL1, CCL24, CCL2, MPP1, CCL7, PDE4B, IL37, CXCL10, CXCL6, CCR2, BST1, JAGN1, ANXA1, CCL20, ICAM1, FCGR2B, CCL16, MOSPD2, PIP5K1C, S100A12, PREX1, HCAR2, IRAK4, CCL3, AXL, CD300A, PF4, CXCL1, CXCL2, CCL18, PECAM1, CCL21, CXCR1, LBP, CCL13, TIRAP, CXCL9, ITGAM, CCL5
Column: mmc3.xlsx-Neutrophil_gene_list-Neutrophil_genes
Caption: (DPT) and full-thickness (FT) burns, neutrophil markers increased compared with the control (Figure 4A, **Data S1**)  Data S1. Full Gene List, Gene Analysis, and ssGSEA Scores, Related to Figure 4Human gene data and analysis for neutrophil- and IL-6-related gene sets

Genes (21): IL6, PTPN11, JUN, SOS1, CEBPB, MAP2K1, JAK2, JAK3, CSNK2A1, IL6ST, SHC1, STAT3, GRB2, IL6R, FOS, ELK1, JAK1, MAPK3, SRF, RAF1, HRAS
Column: mmc3.xlsx-IL-6_gene_lists-IL6_pathway

Paper: PMC7644964
